Paper: PMC7771847
Source: Rummagene, which extracts columns of genes from supplementary tables. Genes are given as human symbols even where the study used another organism, and not in the table's order.

Column: bt-29-1-11.nxml--Adipokine
Caption: argued that adipose tissue is an immune organ because it produces various inflammatory-related cytokines (**Table 1**)  Inflammation-related adipokines and their effect on obesityLeptinTNF-αResistinMCP-1CCL2TGF-βIL-1IL-6IL-10IL-18AdiponectinSFRP5
Genes (6): SFRP5, IL10, IL18, CCL2, IL1B, IL6
